Source: Rummagene, which extracts columns of genes from supplementary tables. Genes are given as human symbols even where the study used another organism, and not in the table's order.

Genes (49): HOXA10, ITGA5, HOXB6, GNAI1, CLIP2, EGFL7, NRXN2, H2BC12, NR1H3, SPINK2, FLT3, HOXA5, DNMT3B, ISYNA1, WT1, ADA, IL1RAP, KRT18, SPATA20, CCNA1, TFPI, H2BC21, LUZP1, ANKRD28, GNA15, BAALC, TPM4, FSCN1, DUSP10, NRIP3, GMDS, SMYD3, ZFTA, MEIS1, SFXN3, HOXB5, CEP70, H2BC5, SERPING1, PDLIM1, H2BC12L, RCN1, TEC, CCNB1IP1, NYNRIN, HOMER3, ASS1, ANGPT1, DDAH2
Column: Table_1.XLSX-venn_result30620-elements
Caption: genes (DEGs; P < 0.01, log2FC > 1) in both databases (Figure 1A and **Supplementary Table 1**)  Click here for additional data file

Genes (98): TAGLN2, UBE2E1, H2AC8, DUSP3, PLA2G4A, DDIT3, HHEX, EEF1AKMT3, PNMA1, FOSL1, KDM5B, EVA1B, BSPRY, GOLGA8N, ORAI3, NREP, BACE1, SV2A, SLC2A5, MAPK6, CEBPA, LMNA, PTBP2, H2AC6, MMRN1, PRMT2IP, PPP1R26, PIEZO2, EFHC1, BAHCC1, SPRY2, ITGA9, CHKA, H2AC14, IP6K2, RNF19B, RAB13, JAG1, DRAM1, MBOAT7, TCTA, GATA2, FUT4, MPG, SLC15A2, P2RX4, GCNT1, CLEC11A, EMP1, CDC42, BTBD3, P2RX1, ALAS1, TIPARP, PIGK, TENT5A, QPRT, MAPK12, LAMP2, KPNA4, SLC17A9, NEU1, SOCS5, VAT1, PLEKHA5, ZBTB10, LYRM1, ITPRID2, LTC4S, ATF3, GSN, PCBD1, SERTAD2, DEPTOR, BRPF1, PLTP, ETS2, ATP8B4, RASSF1, TIE1, GFI1, QTGAL, H1-2, DENND3, SLC35F2, BAG4, PFKP, CITED2, IL18, H2BC9, H2AC17, MAFF, P3H1, SLC75A1, TCEA2, RIT1, BIK, EAF2
Column: Table_1.XLSX-venn_result30620-elements_1
Caption: genes (DEGs; P < 0.01, log2FC > 1) in both databases (Figure 1A and **Supplementary Table 1**)  Click here for additional data file

Genes (233): CPXM1, H2AC19, CACNB4, POLR3D, CT45A3, IQCJ-SCHIP1, SDSL, NTHL1, NTRK1, TPSB2, IGF2BP3, NKX2-3, ATP1B1, HHAT, CSN1S1, DENND6B, IL12A, NAT14, SOX4, CEL, ZBTB42, TNFRSF4, TTC28, NPTX2, DGKE, ARTN, RPS15A, CACNB3, GTPBP4, CACNA2D4, TWSG1, F3, G6PC3, RAB37, PHC1, INKA1, ESYT1, TSLP, RAB7B, PROM1, SLC9A7, RASA4B, AHDC1, ZNF428, HOXA6, FBXL19, SMPDL3B, MANEAL, CRIP1, USP32, ZNF559-ZNF177, HOOK2, PTPN14, PMAIP1, UCN, APOC4, LRRC23, CDK6, CYTL1, MEST, DNM1, REEP6, H2AC18, MN1, CT45A6, SKIDA1, DNAAF3, CLCN7, COL24A1, HOXA3, RTL5, KIT, NPR3, TBC1D16, TIMP1, TNFSF9, MDK, NOG, SLC25A29, CYB561, ROBO3, ZBTB8A, FAM81B, IRX5, ADAMTS2, ACTA2, HOXA4, ST18, TRIM71, S100Z, PRAME, CD99, C16orf86, STAR, ZNF469, ECM1, PTK7, KIF26B, GTF2IRD1, MYCN, IL3RA, MLLT11, CBX2, OBSL1, SHANK3, HMGN3, IFFO2, MT1HL1, STK32B, ACY3, NEU4, KCNK17, DNMT3A, RHEX, WDR49, HSH2D, NHSL3, AHNAK, CT45A1, LY6E, NPW, CT45A5, PCED1A, AHR, HSPG2, PALM, ACCS, CCDC102A, TRH, CAPN11, GLIPR1, VMP1, HPGDS, DNAAF9, MAMDC2, ACSF2, MOV10, KLHL13, IRF2BP1, LRP12, KCTD1, CDKN2A, NECTIN2, DPP7, CKM, DUSP14, CRLF2, FOXC1, HACD1, ARHGAP22, SLC39A10, RPS29, NAB2, SLC9A1, CNST, SVOPL, STAB1, UMODL1, MTCL2, MNMIP1, GDF11, TPSAB1, ZBED3, IRX3, PDE6G, GGT5, ZBTB46, IRGM, NOB1, HOXA7, CFD, DPY19L4, TCN2, DENND11, POU4F1, ZNF333, MT1F, MEX3B, SLC45A3, KIFC3, CORO1B, HESX1, NUDT5, PLPPR3, LOC400499, ZNF618, SERPINI2, GCSAML, ZDHHC8, ZNF579, CNDP2, HOXA1, SCHIP1, RASA4, HOXA9, NPM2, RXFP1, ANGPTL6, CCDC24, CT45A2, C1QTNF4, ZNF177, ADGRG5, AGR2, GUCY1A1, DPYSL3, ZNF521, BTBD2, ZNRF1, MAP1A, MT1X, EPS8, ARHGEF17, ZNF512B, OLFML2A, ATL1, POLR1F, CD34, S100A8, STING1, TPPP3, KAT2A, ZNF792, SSBP4, LPAR4, PLEKHO1, LTK, MFAP4, MT1H, GLUD1, GAMT, RBMS2, FADS1
Column: Table_1.XLSX-venn_result30620-elements_2
Caption: genes (DEGs; P < 0.01, log2FC > 1) in both databases (Figure 1A and **Supplementary Table 1**)  Click here for additional data file

Paper: PMC8376581
